Paper: PMC11610577
Source: Rummagene, which extracts columns of genes from supplementary tables. Genes are given as human symbols even where the study used another organism, and not in the table's order.

Column: Supplemental_Tables.xlsx-S9_NPC_AS-Gene
Genes (1676): AADAT, AAGAB, AAMDC, AAMP, AAR2, ABCD4, ABHD11, ABHD12, ABHD14A, ABHD17A, ABI2, ACAA1, ACAT2, ACD, ACO2, ACOT2, ACOT9, ACP1, ACSF3, ACTR1A, ACTR3B, ACTR6, ACYP1, ADA, ADAT1, ADIPOR1, ADK, ADM, ADPGK, AEN, AGBL5, AGPAT1, AHSA1, AIG1, AIMP2, AIP, AK2, AKAP8L, ALAS1, ALDH18A1, ALDH3A2, ALG11, ALG8, ALKBH2, ALKBH3, ALKBH7, ALPL, AMD1, ANAPC13, ANAPC15, ANAPC16, ANAPC7, ANKRD46, ANTKMT, AOPEP, AP1M2, AP1S1, AP1S2, AP2S1, AP3D1, APBA3, APBB2, APEX1, APH1A, APH1B, APLP1, APOC1, APOE, APOO, APRT, APTX, ARF1, ARFIP2, ARGLU1, ARHGAP17, ARL6IP6, ARMC10, ARMC6, ARMC8, ARMC9, ARPP19, ARRB2, ART5, ARV1, ASAH2B, ASB1, ASB6, ASCC1, ASCC2, ASH2L, ASPH, ASS1, ATAT1, ATF3, ATF6B, ATF7IP, ATG10, ATG101, ATG13, ATG4D, ATG5, ATG7, ATIC, ATP5F1D, ATP5MJ, ATP5MK, ATP5PB, ATP5PF, ATP6V0D1, ATP6V1H, ATPAF1, ATPSCKMT, ATXN3, AURKA, AURKB, AZIN1, B3GALNT2, B3GAT3, B4GALT3, B9D1, BAD, BAG1, BAG3, BANF1, BAX, BCAS4, BCAT2, BCHE, BCL2L1, BCL2L12, BCL7B, BCL7C, BCS1L, BDH1, BDH2, BFAR, BID, BMP4, BORCS5, BORCS8, BPGM, BRD3OS, BRMS1, BSG, BSPRY, BTD, BTG3, BUB3, BUD23, BUD31, BYSL, C12orf57, C12orf76, C19orf47, C19orf84, C1orf159, C20orf96, C5orf22, C6orf52, C8orf82, CA14, CAAP1, CACFD1, CADM1, CADM4, CAMK2G, CAMLG, CAP1, CAPN12, CARD19, CASP3, CASP7, CASP8AP2, CBFB, CBX5, CBY1, CCDC106, CCDC107, CCDC138, CCDC186, CCDC32, CCDC51, CCDC59, CCDC74A, CCDC90B, CCDC92, CCK, CCM2, CCNB1IP1, CCNC, CCNDBP1, CCNE1, CCNL2, CCS, CCZ1B, CD151, CD164, CD200, CD40, CD58, CD63, CDA, CDADC1, CDC123, CDC16, CDC37, CDC42SE2, CDC45, CDCA3, CDCA5, CDCA7L, CDCA8, CDIN1, CDK10, CDK16, CDK2AP2, CDK5RAP1, CDKN3, CDPF1, CENATAC, CENPO, CENPU, CENPW, CEP20, CEP70, CERS4, CERS5, CFAP300, CFAP410, CFAP68, CFAP95, CFAP96, CFL2, CHCHD1, CHD9, CHIC2, CHID1, CHLSN, CHMP1A, CHMP2A, CHRAC1, CHRNB1, CHST11, CIAO2A, CIAO2B, CIART, CIB1, CIB2, CIZ1, CKAP2, CKS1B, CLDN19, CLEC18A, CLK2, CLK3, CLMB, CLU, CMC1, CMTM7, CNIH3, CNKSR1, CNMD, CNN2, CNOT3, CNOT4, CNOT8, CNPY3, CNPY4, COA1, COA7, COMMD4, COMMD6, COMTD1, COPE, COPS3, COPS5, COPS6, COPS7A, COPS7B, COQ10A, COQ10B, COQ2, COQ6, COQ8B, COQ9, CORO1B, COX20, COX4I1, COX6C, COXFA4L2, CPEB4, CPLANE2, CPNE1, CPSF4, CPSF6, CPTP, CRACR2B, CRB3, CREB3L4, CRELD2, CREM, CRIP3, CRMP1, CRYAB, CSKMT, CSRP2, CSTPP1, CTNNBIP1, CTNNBL1, CTNS, CTPS1, CTPS2, CTSA, CTSL, CTTN, CUL2, CUTA, CXCL12, CXXC5, CYB561D2, CYB5D2, CYP20A1, CYP2S1, CYREN, CYRIB, CYYR1, DALRD3, DAP3, DAPK3, DAZAP1, DAZAP2, DBP, DCAF11, DCAF4, DCLRE1B, DCP1A, DCUN1D4, DDAH2, DDX11, DDX39A, DDX54, DDX56, DECR1, DEDD, DEDD2, DERL2, DERL3, DGCR6L, DGUOK, DHDH, DISP1, DKK3, DMAC2, DMAP1, DMKN, DNAAF3, DNAH14, DNAJA2, DNAJB5, DNAJC17, DNAJC19, DNAJC4, DNAJC5, DNAL1, DNM1L, DNPEP, DOLPP1, DPAGT1, DPCD, DPH1, DPH2, DPH5, DPH7, DPM1, DPM2, DPP3, DPP7, DRAM2, DRC8, DRD4, DSN1, DTNBP1, DTWD1, DTX3, DTYMK, DUS2, DUSP22, DUSP23, DUT, DXO, DYNC2LI1, DYNLL1, E2F4, EAPP, EBPL, ECHDC1, ECHDC2, ECI2, EDEM2, EDF1, EEF1D, EEF2KMT, EFCAB11, EFCAB14, EGFL7, EIF1AD, EIF2A, EIF2B2, EIF2B4, EIF2D, EIF3B, EIF3K, EIF4A2, EIF4E2, EIF4G2, EIF6, ELOB, ELOC, ELOVL1, ELP4, ELP6, EMC3, EMC4, EMC9, EMID1, EMP3, ENO2, ENO3, ENOPH1, ENOSF1, ENSA, ENTPD6, ENY2, EPN1, ERCC1, ERICH2, ERLIN1, ERMARD, ERP29, ERRFI1, ESD, ESPN, ESS2, ETFA, ETFRF1, ETHE1, ETNK1, EXD3, EXO5, EXOSC5, EXOSC8, EXOSC9, EYA3, FAAP20, FAH, FAHD2A, FAM107A, FAM110A, FAM120AOS, FAM120B, FAM156A, FAM162A, FAM204A, FAM216A, FAM219B, FAM221A, FAM228B, FAM53C, FAM89B, FANK1, FASTK, FASTKD4, FBL, FBXL12, FBXO16, FBXO22, FBXO7, FBXW5, FBXW9, FDPS, FGFR1OP2, FHL3, FIBP, FIS1, FKBP1B, FKBP8, FLAD1, FLII, FLOT1, FOXH1, FOXM1, FOXRED1, FRA10AC1, FSAF1, FSD1, FTSJ1, FUCA1, FUOM, FUS, FUZ, FXR1, FXYD7, FYRD1, FZD3, G3BP1, GABPB1, GABRB3, GADD45G, GAL3ST1, GALE, GAMT, GANC, GAR1, GATD1, GCAT, GCK, GDAP1, GDAP1L1, GEMIN2, GEMIN8, GFOD2, GGACT, GGCT, GINS4, GIPC1, GLCE, GLMN, GLMP, GLT8D1, GMNN, GMPR2, GNB1, GNB1L, GNL3, GNL3L, GNPTG, GOLGA7, GOLT1B, GPALPP1, GPATCH4, GPBP1, GPHRA, GPR137, GRHPR, GRK6, GRTP1, GSK3B, GSS, GSTA4, GSTO2, GTF2H5, GTF3C5, GTPBP3, GTPBP8, GULP1, GVQW3, GYG1, H2AZ2, HACD1, HACL2, HAGH, HAGHL, HARS2, HAT1, HAUS1, HAUS8, HAX1, HDAC1, HDDC3, HDGF, HDGFL2, HDHD5, HELLS, HEMK1, HEMK2, HERPUD1, HERPUD2, HES4, HES6, HINFP, HIVEP1, HLA-DPA1, HM13, HMBS, HMCES, HMGA1, HMGN3, HMOX2, HNRNPA3, HNRNPAB, HNRNPC, HNRNPF, HNRNPH3, HNRNPR, HOMER2, HOMER3, HOMEZ, HOOK2, HP1BP3, HPN, HPS4, HRAS, HS1BP3, HSCB, HSD17B14, HSD17B4, HSD17B6, HSD17B7, HSD17B8, HSF1, HSPBP1, HTATIP2, IAH1, ICA1, IDH3B, IDNK, IFI27L1, IFI27L2, IFI6, IFITM3, IFNGR1, IFNGR2, IFRD2, IFT22, IFT25, IFT43, IFT46, IFT52, IFTAP, IGFLR1, IKBIP, ILK, ILKAP, IMMP1L, IMPA1, IMPA2, IMPACT, ING4, INIP, INO80E, INPP5K, INSIG2, INTS11, INTS12, INTS14, IP6K2, IQCC, IQCK, IQSEC2, IRF2, IRF3, ISCA1, ISCA2, ISOC2, IST1, ISYNA1, ITFG1, ITGAE, ITGB1BP1, ITGB3BP, ITPA, JKAMP, JMJD8, JOSD2, KARS1, KAT5, KATNAL1, KATNB1, KBTBD4, KCNIP2, KCNJ13, KCNS3, KCTD1, KCTD13, KCTD17, KDM8, KLC1, KLC2, KLHDC2, KLHDC4, KLHDC8B, KLHDC9, KMT5B, KMT5C, KNSTRN, KRABD4, KRAS, KRTCAP3, KXD1, LAMTOR4, LARGE2, LCMT1, LCORL, LDAH, LDHA, LEPROTL1, LETMD1, LGMN, LHPP, LIM2, LIN7B, LMO4, LOC102724560, LOXL1, LPCAT3, LRR1, LRRC28, LRRC42, LRRFIP2, LRWD1, LSM1, LSM2, LSM5, LSR, LTC4S, LY6E, LYN, LYPD6B, LYPLA1, LYPLAL1, LYRM1, LYRM7, LYSMD2, LYSMD4, M6PR, MAD2L2, MAGED2, MAGED4, MAGED4B, MAGOH, MAGOHB, MANBAL, MAP1LC3A, MAP2K2, MAP2K4, MAPK3, MAPK7, MAPKAP1, MAPKAPK3, MARCHF2, MARK3, MARVELD2, MAT2A, MAT2B, MAX, MAZ, MCCC1, MCMBP, MCRIP2, MCRS1, MDFI, MDK, MEAF6, MECR, MED11, MED15, MED16, MED21, MED22, MED27, MED31, MED4, MED6, MELK, MEN1, MEST, METRN, METTL1, METTL17, METTL18, METTL21A, METTL25B, METTL26, METTL3, METTL6, METTL9, MFF, MFGE8, MFNG, MFSD1, MGME1, MGST1, MICAL1, MID1, MIIP, MINDY2, MIS12, MKKS, MKRN1, MLF1, MLH1, MLLT10, MLST8, MMAB, MOSPD3, MPI, MPPE1, MPST, MPV17, MRE11, MRFAP1, MRM3, MRPL1, MRPL11, MRPL28, MRPL33, MRPL35, MRPL37, MRPL43, MRPL51, MRPL52, MRPL55, MRPS10, MRPS18A, MRPS2, MRPS21, MRPS22, MRPS33, MSANTD3, MSMO1, MSTO1, MTA3, MTCH2, MTFR1L, MTHFD1L, MTIF3, MTO1, MTRFR, MTX1, MTX2, MXI1, MYADM, MYL12A, MYL5, MYL6, MYL6B, MZT2B, N4BP2L2, NAA20, NAA38, NAB2, NABP2, NAGA, NAGK, NAMPT, NAP1L1, NAPEPLD, NARS1, NARS2, NASP, NAT14, NAXD, NCAPH2, NCBP2, NCBP3, NCK1, NDUFA10, NDUFAF1, NDUFAF4, NDUFAF5, NDUFAF6, NDUFB10, NDUFB2, NDUFB4, NDUFS2, NDUFS8, NDUFV3, NECAB3, NECTIN2, NEDD1, NEK3, NELFCD, NELL2, NENF, NETO2, NFIC, NFKBIB, NFYB, NFYC, NGLY1, NIF3L1, NIT1, NKAPD1, NME3, NME4, NME6, NMRAL1, NMT2, NMU, NOC2L, NOL4L, NOLC1, NOP56, NOS2, NPM3, NPRL2, NQO1, NQO2, NR1H3, NR2C2AP, NRM, NSD1, NSG1, NSL1, NSMCE1, NSMCE2, NT5DC2, NT5M, NTAQ1, NTMT1, NUB1, NUDT1, NUDT16L1, NUDT18, NUDT22, NUDT4, NUDT6, NUDT7, NUP107, NUP54, NVL, OARD1, OBSL1, OCEL1, OCIAD1, OGFOD2, OGFR, OGG1, OIP5, OLFM1, OPN3, ORC3, ORMDL2, OS9, OSBPL8, OSBPL9, OSGEP, OTUB1, OTX2, OVOL2, OXNAD1, OXR1, OXSM, P3H1, P4HTM, PAAF1, PAFAH1B3, PAK1IP1, PAK4, PARD6A, PARK7, PARP11, PARP2, PAX3, PAX6, PAXX, PCBD1, PCBP4, PCED1A, PCK2, PCMT1, PCNP, PDCD10, PDCD2, PDCD4, PDHA1, PDHX, PDIA5, PDPK1, PDSS1, PDXK, PEA15, PEF1, PEG10, PEX11B, PEX11G, PEX2, PEX7, PFDN6, PGAP2, PGBD1, PHAF1, PHF23, PHKG2, PHPT1, PHYHD1, PIAS2, PIAS3, PIF1, PIGT, PIGU, PIH1D1, PIMREG, PIN1, PINLYP, PIP4P2, PIR, PITHD1, PKM, PKMYT1, PLA2G2A, PLAGL1, PLAUR, PLBD1, PLCD1, PLD3, PLEKHJ1, PLGRKT, PLPBP, PLPP2, PLPP5, PLRG1, PMEL, PMM1, PNISR, POC1A, POC1B, POLB, POLD2, POLE2, POLR1C, POLR1H, POLR2F, POLR3F, POLR3H, POMGNT1, POMT1, POP5, POR, PORCN, PPCDC, PPCS, PPHLN1, PPIE, PPIH, PPIL6, PPOX, PPP1CA, PPP1CC, PPP1R18, PPP1R1A, PPP1R35, PPP2R3C, PPP3CB, PPP4C, PPP4R3A, PPT2, PQBP1, PRAF2, PRCC, PRDM2, PRDX3, PRDX5, PREB, PRELID3B, PRKAB1, PRKAB2, PRKCSH, PRKRIP1, PRMT2, PRMT5, PRPF18, PRPF31, PRPF4, PRR19, PRR3, PRSS16, PRXL2A, PSAT1, PSEN1, PSENEN, PSMA3, PSMB5, PSMC3, PSMC6, PSMD13, PSMD4, PSME1, PSMF1, PSMG1, PSMG3, PSPH, PSRC1, PTGES2, PTGES3, PTMA, PTMS, PTOV1, PTRH1, PTS, PTTG1, PUF60, PUS3, PUSL1, PVALB, PYGO2, PYM1, QARS1, QDPR, QSOX1, QTRT1, R3HDM4, RAB11B, RAB17, RAB1B, RAB28, RAB29, RAB31, RAB42, RAB6A, RAB9A, RABEPK, RABGGTA, RABL2A, RABL2B, RACGAP1, RAD51, RALY, RANBP3, RARRES2, RARS2, RASSF7, RBCK1, RBIS, RBM23, RBM39, RBM4, RBM42, RBM45, RBM4B, RBM8A, RBPJ, RCHY1, RDH11, REC8, RECK, REEP4, REPS1, REX1BD, RFC3, RFC4, RFC5, RFESD, RFX5, RGS14, RGS19, RIDA, RIMS3, RLIG1, RMC1, RMDN1, RMI1, RMI2, RMND5B, RMP64, RNASEH2C, RNF114, RNF126, RNF146, RNF167, RNF170, RNF181, RNF2, RNF220, RNF34, RNH1, RO60, ROMO1, RPAIN, RPAP3, RPF2, RPIA, RPL14, RPL15, RPL21, RPL22L1, RPL24, RPL30, RPL34, RPP38, RPP40, RPS11, RPS21, RPS6KB2, RPS9, RPUSD3, RRAS2, RRP8, RSPRY1, RSRP1, RTCA, RTF2, RTRAF, RWDD2B, RXYLT1, S100A16, S100PBP, SAAL1, SAC3D1, SARS2, SAT2, SCAMP3, SCNM1, SCO1, SCO2, SCRN3, SCYL1, SDC2, SDCBP, SDF4, SDHAF3, SDHC, SDR39U1, SEC11A, SEC13, SEC22C, SEC23B, SEC61G, SEH1L, SELENBP1, SEPSECS, SEPTIN2, SERF1B, SERF2, SERPINB6, SERPINF1, SERPINI1, SETD6, SETD9, SETMAR, SF1, SFPQ, SFT2D1, SFXN1, SGCE, SGF29, SH3YL1, SHARPIN, SHFL, SHMT1, SHMT2, SIGIRR, SIGMAR1, SIRAL1, SIRT2, SIRT3, SIRT6, SKP2, SLC1A3, SLC1A5, SLC1A6, SLC25A17, SLC25A26, SLC25A29, SLC25A3, SLC25A37, SLC29A1, SLC29A2, SLC2A8, SLC35A2, SLC35B2, SLC35E3, SLC35G1, SLC38A1, SLC39A6, SLC3A2, SLC44A1, SLC44A2, SLC50A1, SLC52A2, SLC5A6, SLC66A2, SLC66A3, SLC6A6, SLC75A1, SLC7A6, SLIRP, SMAD1, SMAD2, SMAGP, SMARCB1, SMCO4, SMIM1, SMIM11, SMIM14, SMIM19, SMIM29, SMN1, SMN2, SMUG1, SNAP23, SNAP47, SNAPC2, SNAPIN, SNCA, SNRNP35, SNRNP70, SNRPA, SNRPD2, SNU13, SNX17, SNX22, SNX27, SNX3, SOCS2, SOCS4, SOD2, SPATA17, SPATA33, SPATC1L, SPATS2L, SPCS1, SPDL1, SPECC1, SPIN3, SPINT2, SPSB2, SRP54, SRP9, SRRT, SRSF3, SRSF5, SSBP1, SSNA1, ST3GAL4, ST6GALNAC4, ST7L, STAMBP, STARD3NL, STAU1, STK16, STK25, STMN4, STOML1, STPG1, STRADB, STT3A, STUB1, STX10, STX18, STX3, STX5, STYXL1, SUCLA2, SUGP1, SUMF1, SUMF2, SUOX, SUPT20H, SUPT7L, SURF1, SWI5, SYNE4, SYT5, SYTL1, SZRD1, TACC3, TAF11, TAF6, TAF6L, TAGLN3, TAMM41, TANK, TARBP2, TARDBP, TATDN1, TATDN3, TAX1BP3, TBC1D7, TBCE, TBL2, TCAIM, TCEA2, TCF3, TCF4, TCF7L2, TCTN1, TDP1, TDRKH, TEAD2, TEAD4, TEDC2, TESC, TEX10, TEX264, TEX30, TFB2M, TFDP2, TFG, TGIF1, TGIF2, THAP3, THAP7, THAP8, THEMIS2, THOC1, THOC5, THOC7, THYN1, TIMELESS, TIMM17B, TIMM8B, TIPIN, TLE1, TM2D2, TM2D3, TM7SF2, TMA16, TMCO6, TMED3, TMEM11, TMEM116, TMEM120A, TMEM126B, TMEM134, TMEM138, TMEM139, TMEM143, TMEM160, TMEM161A, TMEM167B, TMEM178A, TMEM179B, TMEM208, TMEM216, TMEM218, TMEM219, TMEM222, TMEM230, TMEM234, TMEM243, TMEM25, TMEM254, TMEM258, TMEM33, TMEM39B, TMEM41A, TMEM45A, TMEM52, TMEM53, TMEM88, TMEM9, TMEM9B, TMPO, TMUB1, TNFRSF12A, TNFSF12, TNIP2, TNNT1, TOR1AIP1, TOR2A, TP53, TP53I11, TP53I3, TPGS2, TPM1, TPRA1, TPST1, TRABD, TRAIP, TRAPPC1, TRAPPC13, TRAPPC2L, TRAPPC3, TRAPPC4, TRIML2, TRIP13, TRIQK, TRIT1, TRMO, TRMT11, TRMT112, TRMT2A, TRO, TRPM3, TRPT1, TSACC, TSC22D4, TSEN15, TSEN2, TSEN34, TSG101, TSLIG1, TSLIG3C, TSPAN14, TSPAN17, TSPAN3, TSPAN4, TSR3, TSSC4, TTC31, TTC9C, TTI1, TTK, TTYH1, TUBA4A, TUBB2A, TUBB6, TUG1, TUSC2, TUSC3, TXN2, TXNDC12, TXNDC15, TXNDC17, TXNL4A, TXNL4B, TXNRD1, U2AF1, UBA1, UBA3, UBA52, UBALD1, UBAP1, UBE2E2, UBE2E3, UBE2J2, UBE2T, UBE3D, UBL5, UBL7, UBXN1, UBXN2B, UBXN4, UBXN7, UBXN8, UCHL1, UCHL5, UCK1, UCP2, UFC1, UFD1, UGP2, UHRF1, ULK3, UMPS, UNC45A, UNC50, UPF3A, UQCC2, UQCC5, UQCC6, UQCRH, UQCRQ, UROD, USE1, USP11, USP21, USP39, USP44, UTP11, UXT, VAPA, VCF2, VDAC2, VEZT, VPS28, VPS29, VRK1, VRK2, VRK3, VWDE, WASF1, WASHC3, WDR13, WDR20, WDR25, WDR53, WDR73, WDR74, WFDC2, WHR1, WRAP53, WTAP, XKR8, XPNPEP1, XPNPEP3, XRCC2, XRCC3, XRCC4, YBEY, YIF1A, YIF1B, YIPF1, YIPF2, YIPF3, YJU2B, YKT6, YME1L1, YPEL3, YPEL5, YWHAE, YWHAZ, YY1AP1, ZBTB16, ZBTB35, ZBTB45, ZBTB48, ZC3H14, ZCCHC7, ZCCHC9, ZDHHC13, ZDHHC16, ZDHHC3, ZDHHC4, ZDHHC6, ZFAND1, ZFAND2B, ZFAND6, ZFP42, ZFP90, ZFPL1, ZFR2, ZFTRAF1, ZMAT4, ZMAT5, ZMYM2, ZNF124, ZNF146, ZNF18, ZNF195, ZNF205, ZNF232, ZNF250, ZNF287, ZNF3, ZNF302, ZNF317, ZNF32, ZNF346, ZNF415, ZNF418, ZNF486, ZNF487, ZNF518B, ZNF519, ZNF561, ZNF567, ZNF576, ZNF577, ZNF584, ZNF589, ZNF593OS, ZNF613, ZNF620, ZNF621, ZNF639, ZNF669, ZNF677, ZNF678, ZNF682, ZNF684, ZNF691, ZNF7, ZNF738, ZNF74, ZNF761, ZNF770, ZNF790, ZNF814, ZNF85, ZNF90, ZNG1B, ZNHIT1, ZNRD2, ZSCAN10, ZSCAN16, ZSCAN18, ZSCAN2, ZSCAN21, ZSCAN5A, ZSCAN9, ZSWIM7, ZUP1, ZWILCH, ZWINT

Column: Supplemental_Tables.xlsx-S11_divergentDIU_motif-RBP
Genes (36): A1CF, CPEB2, ELAVL2, ESRP2, HNRNPC, HNRNPCL1, HNRNPDL, HNRNPH2, HNRNPR, KHDRBS2, KHDRBS3, LIN28A, MEX3B, PABPC1, PABPC3, PABPC4, PABPC5, PABPN1, PPRC1, PTBP3, RBM3, RBM4, RBM41, RBM46, RBM4B, RBMS1, RBMS3, RBMX, SAMD4A, SART3, SF3B4, SRSF4, SYNCRIP, TUT1, ZC3H10, ZCRB1
